Source: Rummagene, which extracts columns of genes from supplementary tables. Genes are given as human symbols even where the study used another organism, and not in the table's order.

Genes (57): UGT2B4 CLEC4M PTPN11 COL4A1 CKMT1A MYL9 ITGAV NFAT5 CD36 HLA-DOA CDC42 ACOX1 TFRC TAP2 TNC KIR2DL5A COL3A1 PPP1CB THBS2 KIR2DL4 EHHADH PPP1R12A LEP MDM2 EPAS1 FLNA AKR1C3 IGF1 IL3RA HLA-A HLA-DPB1 AKT3 CKMT1B NFATC2 HLA-E HLA-DQA1 ITGB1 GSTT1 ACSL1 HLA-F PPP1R14A NEDD4 TGFB3 ANGPT1 MYH11 MYLK MGST1 GSTM5 DNM1 HLA-DMB THBS1 VAV2 FGF12 COL1A1 FGFR3 SDC4 FGF14
Column: br-06-05-0503.nxml--Symbol
Caption: (AKT3), integrin subunit α V (ITGAV) and fibroblast growth factor receptor (FGFR)3 (≥10 connections) (**Table I**)  Differentially expressed genes with the highest degree of interaction in the gene-gene interaction networkITGB1AKT3ITGAVFGFR3HLA-AHLA-FHLA-EMYL9SDC4PPP1R12APPP1CBIGF1FGF12FGF14VAV2GSTT1MGST1GSTM5HLA-DOAHLA-DMBHLA-DPB1HLA-DQA1THBS1THBS2CDC42AKR1C3UGT2B4TFRCCOL4A1COL3A1MYLKCOL1A1TNCKIR2DL5AKIR2DL4TAP2MDM2PTPN11EHHADHACSL1NFATC2CD36MYH11FLNAPPP1R14AACOX1TGFB3NEDD4CKMT1ACKMT1BNFAT5LEPIL3RAANGPT1EPAS1CLEC4MDNM1

Paper: PMC5431681
